Paper: PMC10228828
Source: Rummagene, which extracts columns of genes from supplementary tables. Genes are given as human symbols even where the study used another organism, and not in the table's order.

Column: Table1.docx-1-Symbol
Caption: Click here for additional data file
Genes (68): ABCB6, ACADS, ADH5, AK8, ALB, ALDH9A1, ANG, APOE, ATP12A, ATP1A2, CCS, CFAP77, CIMIP2C, CNDP2, CORO1B, COX6A1, COX6B1, COXFA4L3, CPE, CYLC2, DEPDC1, EIF4A1, EIF4A2, FARSA, GDF15, H1-3, H1-4, H1-7, H2BC11, H2BC12, H2BC12L, HK2, HK3, HKDC1, HNRNPA3, HP, HSP90AA1, HSP90AB1, HSP90B1, HSPE1, LEFTY1, MUC5B, MYCBP, MYH9, NME5, NPM1, ODF1, PATE4, PEAK3, PGAM1, PGAM4, PSMD7, RAB27B, RNPEP, RPL15, RPLP1, RPN1, SFPQ, SPACDR, SPAG11B, SPMIP10, SPMIP6, TEKT1, TEKT3, TEKTL1, TKTL2, VARS1, XPNPEP3
